Paper: PMC3999986
Gene lists read by software from the paper's tables and supplementary files (Rummagene). Names were converted to human gene symbols, whatever the organism studied; row order is not kept.

Column: 1755-8794-7-15-S3.csv--Supplementary_Table_3
Caption: is the inhibition of nonsense mediated decay (NMD), which degrades transcripts with pre-mature codons [**3**]  Additional file 3: Table S3Genes involved in nonsense mediated decay  Click here for file
Genes (119): CASC3 CTIF DCP1B DCP2 DCPS EIF3E EIF4A3 EIF4G1 ETF1 EXOSC10 FAU GSPT1 GSPT2 MAGOH NCBP1 NCBP2 PABPC1 PAN2 PAN3 PARN PNRC2 PPP2CA PPP2R1A PPP2R2A PYM1 RBM8A RNPS1 RPL10 RPL10A RPL11 RPL12 RPL13 RPL13A RPL14 RPL15 RPL17 RPL17-C18orf32 RPL18 RPL18A RPL19 RPL21 RPL22 RPL23 RPL23A RPL24 RPL26 RPL26L1 RPL27 RPL27A RPL28 RPL29 RPL3 RPL30 RPL31 RPL32 RPL34 RPL35 RPL35A RPL36 RPL36A RPL37 RPL37A RPL38 RPL39 RPL3L RPL4 RPL41 RPL5 RPL6 RPL7 RPL7A RPL8 RPL9 RPLP0 RPLP1 RPLP2 RPS10 RPS11 RPS12 RPS13 RPS14 RPS15 RPS15A RPS16 RPS17 RPS18 RPS19 RPS2 RPS20 RPS21 RPS23 RPS24 RPS25 RPS26 RPS27 RPS27A RPS28 RPS29 RPS3 RPS3A RPS4X RPS4Y1 RPS5 RPS6 RPS7 RPS8 RPS9 RPSA SMG1 SMG5 SMG6 SMG7 SMG8 SMG9 UBA52 UPF1 UPF2 UPF3A UPF3B

Column: 1755-8794-7-15-S6.csv--Supplementary_Table_6_List_of_candidate_tumor-specific_retention_genes_for_functional_study
Caption: this study also targets other genes with a potential role in carcinogenesis, such as MUC1**6**  Additional file 6: Table S6List of candidate tumor-specific retention genes for future functional study  Click here for file
Genes (194): ABCA4 ABCC3 ADGRA3 ANGPTL4 ARHGAP40 ATP2A1 BAIAP3 BGN CAD CAPN13 CARD14 CBLC CCT3 CD79B CDH24 CDH3 CDKN3 CENPI CEP15 CEP250 CHD1L CHIT1 CLSTN3 COCH COL11A1 COL18A1 COL1A1 COL1A2 COL3A1 COL5A1 COL5A2 COL6A3 COL7A1 COL9A2 COMP COPG1 CPNE5 CPNE7 CPSF1 CPXM1 CSTF3 CTHRC1 CXCL14 DCBLD2 DCST2 DEPDC1B DGAT1 DGKA DLG3 DNAH2 DOCK3 DOP1B DPP4 DTNB EDN2 EGF EGFR ENTPD3 ENTPD5 EPHA10 EPHX3 ERBB2 ERO1A ETV4 EZH2 FANCD2 FANCI FAP FBN1 FCRL2 FGD6 FIRRM FMO1 FSIP2 GALNT14 GALNT6 GFPT1 GLB1L2 GLB1L3 GREB1 GRID2IP GSDMC GTF2IRD1 GTSE1 HABP2 HADH HERC6 HGD HID1 HKDC1 HOOK1 HSPA4L IGSF9 INPP4B IQGAP3 ITGAD ITGBL1 ITPKA KCNN4 KIF2C KIFC2 LAD1 LARGE2 LRBA LRP8 LYG1 MAPK8IP3 MARCHF6 MBOAT1 MDH2 MSH5 MTMR11 MUC4 MX2 MYBL2 MYO3B MYO7A NCAPG2 NECTIN4 NET1 NOC2L NOTCH3 NT5E NUF2 OCIAD2 OPHN1 OSBPL3 OXCT1 P3H3 PDIA6 PDK1 PFKP PIAS3 PIGT PLA2G7 PLB1 PLCH1 PLEK2 PLEKHN1 PLK4 PLOD1 PLXNB3 POLE2 PPFIA4 PROM2 PSMD11 PSMD14 PTPRH PYCR3 RAP1GAP RHBDL2 RNF212 ROS1 RUNX1 SEC14L2 SEC24A SF3B3 SHOC1 SLC12A2 SLC12A7 SLC2A1 SLC4A11 SLC67A1 SLX4 SPAG17 SPAG5 SPINT1 SPP1 SPTBN2 STAT2 SULF1 SYNE4 SYNJ2 TELO2 TFAP2A TFAP4 TGFBI THBS2 TMC5 TMEM63C TMPRSS4 TMTC4 TNS4 TOP1MT TOP2A TPX2 TRPM2 UGDH WDR62 WFDC3 XDH YIPF1 ZMYND8 ZNF774

Column: 1755-8794-7-15-S6.csv--Unnamed_1
Genes (193): ABCA4 ABCC3 ADGRA3 ANGPTL4 ARHGAP40 ATP2A1 BAIAP3 BGN CAD CAPN13 CARD14 CBLC CCT3 CD79B CDH24 CDH3 CDKN3 CENPI CEP15 CEP250 CHD1L CHIT1 CLSTN3 COCH COL11A1 COL18A1 COL1A1 COL1A2 COL3A1 COL5A1 COL5A2 COL6A3 COL7A1 COL9A2 COMP COPG1 CPNE5 CPNE7 CPSF1 CPXM1 CSTF3 CTHRC1 CXCL14 DCBLD2 DCST2 DEPDC1B DGAT1 DGKA DLG3 DNAH2 DOCK3 DOP1B DPP4 DTNB EDN2 EGF EGFR ENTPD3 ENTPD5 EPHA10 EPHX3 ERBB2 ERO1A ETV4 EZH2 FANCD2 FANCI FAP FBN1 FCRL2 FGD6 FIRRM FMO1 FSIP2 GALNT14 GALNT6 GFPT1 GLB1L2 GLB1L3 GREB1 GRID2IP GSDMC GTF2IRD1 GTSE1 HABP2 HADH HERC6 HGD HID1 HKDC1 HOOK1 HSPA4L IGSF9 INPP4B IQGAP3 ITGAD ITGBL1 ITPKA KCNN4 KIF2C KIFC2 LAD1 LARGE2 LRBA LRP8 LYG1 MAPK8IP3 MBOAT1 MDH2 MSH5 MTMR11 MUC4 MX2 MYBL2 MYO3B MYO7A NCAPG2 NECTIN4 NET1 NOC2L NOTCH3 NT5E NUF2 OCIAD2 OPHN1 OSBPL3 OXCT1 P3H3 PDIA6 PDK1 PFKP PIAS3 PIGT PLA2G7 PLB1 PLCH1 PLEK2 PLEKHN1 PLK4 PLOD1 PLXNB3 POLE2 PPFIA4 PROM2 PSMD11 PSMD14 PTPRH PYCR3 RAP1GAP RHBDL2 RNF212 ROS1 RUNX1 SEC14L2 SEC24A SF3B3 SHOC1 SLC12A2 SLC12A7 SLC2A1 SLC4A11 SLC67A1 SLX4 SPAG17 SPAG5 SPINT1 SPP1 SPTBN2 STAT2 SULF1 SYNE4 SYNJ2 TELO2 TFAP2A TFAP4 TGFBI THBS2 TMC5 TMEM63C TMPRSS4 TMTC4 TNS4 TOP1MT TOP2A TPX2 TRPM2 UGDH WDR62 WFDC3 XDH YIPF1 ZMYND8 ZNF774
